Paper: PMC6325861
Gene lists read by software from the paper's tables and supplementary files (Rummagene). Names were converted to human gene symbols, whatever the organism studied; row order is not kept.

Column: 12859_2018_2554_MOESM2_ESM.xlsx-Discrete-Gene
Caption: feature selection pairs which tend to be positive for pfam and orthology (1 & **2**)  Tables showing correlation analysis (XLSX 150 kb)
Genes (113): ABHD16A ACOT12 ACSF3 ACSM1 ACSM2A ACSM2B ACSM3 ACSM4 ACSM5 AOAH ARIH1 ARSD ARSF ARSH ARSJ ARSL ASNS ASPG ATIC ATL1 ATL2 BRAP CARS2 CDC14A CDC14C CDC25B CES1 CES2 CES3 CES4A CES5A CFI CNOT4 CNOT6 CNOT6L CTPS1 CTPS2 DCP1A DDX52 DDX55 EME1 EPHX2 EYA1 EYA3 FAAH FARSB FKBP10 FKBP9 FPGS GATB GBP1 GBP2 GBP3 GBP5 GGT1 GGT5 GNS GPI HABP2 HEXB IDS INTS11 IRF2BP1 ISYNA1 KARS1 KY MARS2 MBD4 MCCC2 MGRN1 MMP14 MMP21 MMP25 MSL2 MUS81 NEURL1 NEURL1B NT5C2 NT5E OTUD5 OVCH2 PDE9A PGLYRP2 PGM1 PLAT PLBD1 PLBD2 PRSS53 PTPN11 PTPN5 PTPN6 PTPN9 RARS2 RNF180 RNF220 RNGTT SACM1L SENP2 SENP3 SPPL2B STS TMPRSS13 TPP1 TPTE TRAF3 TREH TRIM23 TRIM8 TTLL2 TYSND1 USP21 ZC3H12A ZFP91

Column: 12859_2018_2554_MOESM2_ESM.xlsx-Positive-Unnamed_2
Caption: feature selection pairs which tend to be positive for pfam and orthology (1 & **2**)  Tables showing correlation analysis (XLSX 150 kb)
Genes (67): ANKMY2 ANKRD34B ANKRD46 ARHGAP12 ARHGEF37 ARHGEF39 ARHGEF40 ASB2 BTN2A1 CLUH COMMD4 CRISPLD2 CTDSPL2 CWC15 CWF19L1 DAZL DDI1 DDX56 DEPDC7 DEPTOR DNAJA4 DNAJB14 DYNC2H1 EGFL6 EML2 ERG28 EXD2 EXD3 FAM153A FBXO9 HEATR3 IBA57 KIAA1210 LARP6 LPAR6 LRRC57 LRWD1 MICALL2 MIER1 MIER3 MPDU1 MTA2 MTRFR NIPA1 NME7 NRDE2 PAMR1 PI15 PPA2 PRXL2B RCBTB1 RNF34 SHPK SLC27A6 SLC30A8 SPAG16 SPNS1 TECPR1 TECRL TIMMDC1 TMEM205 WDR24 WDR37 WDR64 ZCCHC8 ZNF407 ZNF7

Column: 12859_2018_2554_MOESM2_ESM.xlsx-Positive-Classification_3
Caption: feature selection pairs which tend to be positive for pfam and orthology (1 & **2**)  Tables showing correlation analysis (XLSX 150 kb)
Genes (54): APLP1 APPBP2 C1QTNF9 CA9 CALM1 CCL18 CD86 CHKA COL7A1 COMMD1 COMMD6 CREB1 CUL5 DAZ1 DAZAP1 DAZAP2 EGFR FBH1 FMNL1 GADD45G GLYAT GTF2B GUCY2D HDAC2 HLA-DRA HSPA8 MAPK11 MICOS10 MLST8 MTOR MYC NEK6 NLRX1 ORC2 ORC3 ORC5 PACS2 PEX14 PUM2 RAB13 RAB8A RAE1 RNLS SH3GL2 SH3GL3 SRD5A3 TNFSF11 TRH UBC UBE2E3 USP1 USP12 XRCC1 XRCC4

Column: 12859_2018_2554_MOESM2_ESM.xlsx-Positive-Unnamed_10
Caption: feature selection pairs which tend to be positive for pfam and orthology (1 & **2**)  Tables showing correlation analysis (XLSX 150 kb)
Genes (91): ABCD3 ACTG1 ACTN1 ACTN2 AIP APP APPBP2 ARPC2 ATP6V0D1 BAG3 BIN3 BTRC CAP1 CCL28 CD1B CD70 CDC5L CDK2 CDK5RAP2 CFL2 COMMD1 COMMD2 COMMD6 COPS6 CREB3L1 CST9 CUL1 CUL3 CUL5 DAZ1 DAZAP1 DBR1 DSP ELOC ENTREP3 EXD1 FKBP5 FKBP6 GRK1 GUCY1B1 HDAC1 HNRNPD HSP90AB1 IQCB1 ITFG2 ITSN2 LRP2 LRRC40 MUC5B MYLK2 NCR3LG1 NDUFAF1 NLRX1 NUDT21 ORC2 ORC3 ORC5 PACS1 PACS2 PARP1 PCDHGB4 PIGT PLOD3 PPP2CB PRPF19 PUM2 RPL7 RUVBL2 SAG SEC13 SGF29 SH3GL2 SLC3A2 SNU13 SNW1 STRAP TK1 TNFRSF10A TNFSF11 TTC38 UBE2E3 UBE2H USP1 USP12 USP46 VAV2 WIZ XPO1 XRCC1 XRCC4 ZNF281

Column: 12859_2018_2554_MOESM2_ESM.xlsx-Positive-Unnamed_12
Caption: feature selection pairs which tend to be positive for pfam and orthology (1 & **2**)  Tables showing correlation analysis (XLSX 150 kb)
Genes (77): ABCD3 ABRA ACTG1 ACTN1 ACTN2 APEX1 ARMC2 BMS1 C1R CFL2 COMMD6 CUL5 CXCL8 DAZAP2 DBR1 DDX27 EBNA1BP2 ECT2 ELOC ELOVL1 EXD1 GLE1 GNAT1 GRK1 HSP90AA1 IKBKB INS ISCA1 ISCA2 MAD2L1 MDN1 MRGBP MRPS16 MTOR NEURL1B NOTCH3 OPA1 ORC2 ORC3 ORC5 PACS1 PACS2 PLD1 POLE POLR1B PSMA1 PSMA5 PTCHD3 PTTG1 PUM2 RHOA RPF2 RPRD1A RPTOR SACM1L SAG SAV1 SKP1 SLC1A2 SPTBN1 SRD5A3 STAT5B SUV39H2 TAPBPL TEX28 TICAM2 TNFRSF10A TP53BP1 UBC USP1 USP12 USP46 VAV2 VAV3 WDR12 XRCC1 XRCC4

Column: 12859_2018_2554_MOESM2_ESM.xlsx-Positive-Classification_6
Caption: feature selection pairs which tend to be positive for pfam and orthology (1 & **2**)  Tables showing correlation analysis (XLSX 150 kb)
Genes (69): ACTR3 ACTR3C ANK2 ANKRD34C ARHGAP10 ARHGAP15 ARHGEF38 ASB11 ASB14 BARD1 BOD1 BTN2A2 CRIP1 CRISPLD1 CRISPLD2 CTDSP1 DAZ2 DAZ3 DAZ4 DDI2 DDX23 DEPDC4 DNAH5 DNAJB12 DNAJC18 DNAJC5B EFCAB8 EGF F7 GCAT GPR75-ASB3 KLHL10 LARP7 LPAR4 LRIG3 MASP1 MIER2 MTA3 NME5 NPNT NRARP OPHN1 OPN1SW PHLPP2 PI15 PKN1 PLA2G15 PNKP PPA1 PPP1R12A PROS1 R3HDML RAI14 RAPGEF4 RBM48 RCBTB2 RFFL SLC27A2 SLC27A3 SPAG16 SPNS2 TECR WDR5 WDR59 WDR5B WSB1 ZNF546 ZNF808 ZNF83
